Gene lists read by software from the paper's tables and supplementary files (Rummagene). Names were converted to human gene symbols, whatever the organism studied; row order is not kept.

Genes (448): ABCG8, ABR, ACACB, ACP1, ACSM3, ADCYAP1, ADGRF1, ADH1C, ADISSP, AKNA, ALDH1L2, ALG10, ALOX5, ANGPTL8, ANKK1, ANKLE2, ANKRD39, ANKRD54, ARFGEF1, ARHGAP28, ARHGEF37, ARL3, ASIP, ASPDH, AURKC, BBS7, BCAM, BCORL1, BLVRA, BMPR1A, BOLA1, BSND, BST2, BTNL2, C20orf96, C21orf140, C2orf80, C3AR1, C8orf76, C9orf43, CADPS, CAPN1, CARD18, CATSPERT, CBARP, CBFA2T2, CCDC142, CCDC169-SOHLH2, CCDC50, CCDC7, CCDC9, CCNG1, CD164, CD27, CD274, CD34, CD4, CDC42BPB, CDCP2, CEBPE, CELSR1, CES1, CETN3, CFAP107, CFAP74, CFHR3, CHD1L, CHRNA2, CILP, CLDN23, CLDND1, CLEC17A, CLEC1A, CLEC4M, CMC2, CNN3, CNNM3, CNTNAP2, COCH, COL11A2, COL4A1, COPS4, CPE, CPEB1, CPLX3, CPTP, CREB5, CRIPT, CTSL, CUL3, CYB5A, DAXX, DCST2, DDX50, DDX55, DEK, DENND1A, DENND6A, DIO1, DLK1, DMC1, DNAJB13, DNAJC3, DSC1, DSCAML1, DUS4L, DYNC1LI2, EHMT1, EHMT2, EIF3H, EIF4E1B, ELL3, EMC1, ENTPD1, ERAS, ERCC6, ERCC8, ERMN, F2RL2, FAAP24, FAM120B, FAM133A, FAM24A, FAM25A, FAM50A, FAT3, FBXW9, FGF17, FGFR3, FNDC11, FOXB1, FOXN3, FOXP4, FRAT2, FRRS1, FZD3, GCHFR, GCSH, GGT5, GIP, GLIPR1L2, GLOD5, GNL3L, GOLGA5, GOLGA6L22, GOLGA7B, GP6, GPHRA, GPHRB, GPR22, GRIK2, GRIK3, GRK5, GRTP1, GSTZ1, GTPBP2, GUCD1, GZMM, H1-10, HACD2, HAO1, HELT, HIP1R, HMGN3, HMGN5, HMSD, HNRNPU, HOXC11, HOXC13, HS3ST1, HSF5, IK, IL12A, IL36RN, IL4R, IL5RA, INTU, IPPK, JOSD1, KCNE2, KCNJ14, KCNK17, KDM1A, KIAA0232, KLHL12, KLHL26, KLHL41, KMT2B, KRT76, KRT84, KRTAP10-1, KRTAP6-3, LCN15, LCN8, LEF1, LFNG, LIMA1, LIMS1, LIMS2, LIN28A, LIPG, LMAN2, LOC102723451, LPCAT3, LRRC37A, MAGEA9, MAGEA9B, MAGOHB, MAGT1, MAP1A, MAP2K4, MAP3K8, MARCKSL1, MBD6, MBLAC1, MDN1, MECP2, MECR, MED12L, MED17, METTL13, MFGE8, MGAT1, MGAT4A, MMP8, MORN1, MPIG6B, MPP2, MRI1, MROH5, MRPL19, MRPS11, MYBPC2, MYH4, MYMK, MYNN, MYO5C, MYOC, MYZAP, NCKIPSD, NDUFA1, NDUFB4, NDUFC2, NDUFC2-KCTD14, NEFL, NEIL3, NEMP1, NEXMIF, NHSL3, NLRP6, NMI, NOL4, NOMO1, NOX4, NPFF, NPHS2, NPR3, NTS, NUPR1, NXPH2, NYAP1, OLAH, OPRPN, OR11H2, OR11H4, OR2T5, OR4B1, OR4C13, OR52B4, OR5H2, ORC5, OXCT2, OXSR1, OXTR, P4HA3, PABPC3, PADI4, PARD6B, PDCD7, PDE12, PDE6G, PDK2, PDLIM1, PFN2, PHC3, PHGDH, PHLPP2, PHPT1, PLEKHN1, PLIN2, PLPP7, PLS1, PMM1, PNN, PNO1, PNPO, POLDIP3, POLR3D, POLRMT, POPDC2, POPDC3, PPP2R5D, PRM3, PRRC1, PRSS3, PRUNE1, PSMD13, PTPN9, PTRH1, PTTG2, RAB6C, RAMP1, RAPGEF3, RBM25, RBM47, RCCD1, RCE1, RECQL, RELT, RFX6, RNFT2, RPA2, RPA4, RSPH4A, RTL10, RTN4, RTN4R, SAP130, SCARF1, SCN2B, SCYL3, SDC1, SDC3, SDF4, SEC23A, SENP5, SEPHS2, SERBP1, SETBP1, SHCBP1L, SHFL, SHLD1, SIM2, SIRAL1, SIRPG, SIX6, SLC11A1, SLC15A2, SLC19A1, SLC22A23, SLC29A2, SLC35F3, SLC38A12, SLC5A10, SLC67A1, SLC6A6, SLC8B1, SLX9, SMARCC1, SMC6, SMIM9, SMPDL3B, SNCA, SNX19, SORBS2, SPACA1, SPINK2, SPSB3, SRRM5, SSBP3, ST3GAL1, STARD13, STAT3, STRADA, SYT13, SYT14, TACR1, TBX10, TBX20, TCAF2, TCIRG1, TEK, TENT4B, TEX48, THEMIS2, THTPA, TIAM2, TIPARP, TMA7, TMEM128, TMEM187, TMEM205, TMEM209, TMEM240, TMEM45A, TMEM65, TOGARAM2, TPGS2, TPST2, TRAF3IP3, TRAF4, TRAP1, TRAPPC2B, TRIM48, TRIM64C, TRIP11, TSPY10, TSPY3, TSPY4, TSPY8, TSPYL5, TUBB4B, TUT4, TXK, UBL3, UNC5A, UVSSA, VCX, VCX3A, VCY, VCY1B, VENTX, VPS37A, VRK1, WDR45B, WDR76, XBP1, YJU2B, ZBTB39, ZC3H4, ZDHHC21, ZFPL1, ZNF17, ZNF202, ZNF274, ZNF439, ZNF44, ZNF562, ZNF569, ZNF658, ZNF678, ZNF70, ZNF705G, ZNF768, ZNF79, ZNF880, ZSWIM3, ZWILCH
Column: 41408_2023_863_MOESM4_ESM.pdf-622-BIVM-ERCC5
Caption: genome-wide CRISPR-Cas9-mediated knockout screens in haploid and diploid KBM7 cells (Fig. 4c, Supplementary Table **3**)  Supplementary Table 3

Genes (447): AAAS, AADAC, ABCA5, ABCA9, ABCB10, ABCB4, ACAN, ACOT13, ACP7, ACY1, ADRA2B, AFF1, AGPS, AMY1A, AMY1B, AMY1C, ANGPTL4, ANKEF1, ANKRD18B, ANKRD61, AP3B2, ARHGEF40, ARL16, ARNT, ARRB1, ARRDC5, ASAP2, ASS1, ATP1B1, ATP5F1B, ATP6V1D, ATRX, ATXN7L3, AZIN1, AZU1, B3GNT3, BATF, BBIP1, BCAS4, BDKRB1, BECN2, BEST3, BORA, BUB1B, BUD23, C12orf71, C19orf67, C1QL4, C1orf21, C8orf74, CA3, CACUL1, CAPN7, CATSPERH, CCDC171, CCDC68, CCN5, CD151, CD200R1, CDY1, CDY1B, CEACAM19, CEACAM4, CEACAM8, CEP20, CHST8, CIB3, CLHC1, CNOT4, CNR1, COBL, COL6A2, COMMD1, COP1, COPA, CRLF2, CSF1R, CSMD3, CSNK1D, CTAGE6, CTAGE9, CTNNA3, CYB5R1, CYP7B1, DAP3, DBX2, DCTN4, DDHD1, DEFB4B, DERA, DKK3, DLST, DLX2, DNAJC1, DOHH, DRD2, DUSP5, DVL3, DYNC1LI1, DYNLRB1, EBI3, EDN2, EHF, EIF4ENIF1, ELAPOR2, EMD, ENDOU, ENGASE, ERBIN, ERH, ETV4, F10, FAM180A, FAM180B, FAM185A, FAM199X, FAM220A, FBXO34, FCER1G, FCRL6, FERRY3, FLNA, FOSB, FOXA2, FPR3, FRAS1, FREY1, FTSJ1, FXYD6-FXYD2, G0S2, GABRR3, GADD45B, GBP3, GCN1, GCOM1, GGT6, GJA8, GJA9, GLRX, GORASP1, GPM6B, GPRC5B, GRHPR, GRIN2B, GRSF1, GSE1, H2AC25, H2BC9, HARS2, HAS2, HAUS6, HBA1, HBA2, HCN1, HECA, HEXA, HIGD2A, HLA-DQB1, HMCES, HOXB9, HPD, HPS5, HRH3, HSD3B1, HSF2, HTR2B, HTR3C, HTR7, HYAL1, ICOSLG, IGLL1, IL11, IRX3, ISYNA1, ITFG2, JAK3, JMJD6, KCNJ12, KDELR1, KHDC1, KIF24, KIF3B, KLF12, KLHDC7A, KLHL11, KNL1, KPNA4, KRABD1, KRABD3, KRT34, KRT39, KRT5, KRT79, KRT82, KRTAP2-1, KRTAP2-2, KRTAP4-2, LIN37, LIPC, LOC102723996, LRP11, LRRC75A, LRTOMT, LYRM4, M6PR, MAPK15, MARCHF2, MAST2, MBIP, MBOAT2, MCCC2, MFSD2B, MICALL1, MIMS2, MMP21, MOGAT3, MORN3, MRAP, MRM1, MRPL16, MRPL20, MTCH1, MYL5, MYO1H, MYORG, MYT1L, NAA15, NAPRT, NAT10, NCR2, NDRG2, NDUFS5, NEK7, NELFA, NFIC, NHLH1, NKX1-2, NLRP9, NPRL3, NR5A1, NRDC, NRSN2, NSMAF, NUBP2, OBSL1, OPN5, OR10H3, OR2L3, OR3A1, OR4N5, OR51G1, OR6C76, OR6K6, OR7C1, OR8D1, ORAI1, OSBPL10, OSTC, P3H3, PABPC1L, PARP11, PCDHGA4, PCLO, PCP4L1, PCSK5, PCTP, PDCD1, PDCL, PDE5A, PDILT, PDLIM2, PDZRN3, PEX1, PGBD4, PLAGL2, PLCB3, PLCXD1, PLCZ1, PLEKHG2, PLEKHG3, PLXDC1, POLR2F, PON3, POTED, PPP1R14D, PRDM11, PRG4, PRKCD, PRLH, PROX2, PRR19, PRR4, PRSS55, PSMB8, PTGR2, PUS7L, RAB11B, RAB11FIP3, RAB6D, RAB7B, RABEP1, RABEP2, RAVER2, RBM20, RBMS2, RBMY1A1, RBMY1B, RBMY1D, RBMY1E, RBMY1F, RBMY1J, RBP1, RCAN2, REEP4, REG3G, RGS10, RGS8, RHOJ, RILPL1, RILPL2, RNF113A, RNF187, ROBO2, RPL41, RPS6KB2, RPUSD2, RUBCNL, RUSC2, S100A11, S100A6, SARM1, SCAF1, SEC13, SEMA4F, SERINC3, SERPINA1, SERPINB7, SIK1, SLC17A9, SLC22A10, SLC22A11, SLC2A6, SLC2A7, SLC33A2, SLC35F6, SLC5A9, SLC60A1, SLC6A14, SLMAP, SMPD2, SNX2, SNX29, SNX9, SPATA19, SPATA33, SPHKAP, SPINT2, SPMIP4, SPON2, SRP19, SSR4, STRBP, STX18, SUN2, SYBU, TACR3, TAGAP, TAGLN, TAMM41, TAX1BP3, TBC1D17, TBC1D22B, TBC1D8B, TBCK, TBX22, TCL1A, TEKT5, TESPA1, TEX101, TEX264, TFF2, TGM7, THPO, TIPRL, TLCD5, TLE2, TMC5, TMCO1, TMED2, TMEM278, TMEM63A, TMEM64, TMEM82, TMPRSS13, TMX1, TNFRSF18, TRADD, TREML2, TRIB2, TRIM49, TRIM49C, TRIM72, TSPAN6, TTC16, TTPA, TUBGCP5, TVP23C-CDRT4, TWSG1, UBE2A, UBE3B, UBTFL1, UCHL1, ULK2, UQCRH, UVRAG, VAMP2, VCX2, VMO1, WARS2, WBP4, WDR38, WDR59, WFDC6, WLS, WNK3, YAP1, YIPF3, YIPF7, ZBED1, ZBTB7C, ZC3H3, ZCCHC13, ZFAND1, ZFAND6, ZFR2, ZFY, ZNF114, ZNF397, ZNF480, ZNF500, ZNF580, ZNF611, ZNF669, ZNF76, ZSCAN30, ZSCAN9, ZYG11B
Column: 41408_2023_863_MOESM4_ESM.pdf-623-MUS81
Caption: genome-wide CRISPR-Cas9-mediated knockout screens in haploid and diploid KBM7 cells (Fig. 4c, Supplementary Table **3**)  Supplementary Table 3

Genes (444): AATF, ABAT, ABCD4, ABHD17C, ABI1, ABI3BP, ACRV1, ADD1, ADGRD1, AGRP, AKAP10, AKIRIN1, AKR1B15, AKR1E2, ALKBH2, ALKBH5, ALLC, AMIGO3, ANKRD49, ANKZF1, AOX1, APBA3, AQP9, ASMTL, ATF1, ATF7IP2, ATG5, ATPAF2, ATXN1, AUTS2, B3GALNT2, B4GALT3, BAG1, BCDIN3D, BCKDK, BECN1, BNC2, BORCS5, C1QC, C1QTNF12, C1QTNF8, CABLES2, CACFD1, CACNA1B, CAMK2A, CARF, CCDC102A, CCDC61, CCL5, CCSER2, CD300LG, CDCA5, CDK9, CELF5, CENPV, CFAP36, CFAP44, CHAMP1, CHI3L2, CHLSN, CHRNE, CIMIP2A, CIROZ, CLDN3, CLRN1, CLSTN2, CNP, CNPY2, COG1, COMP, CPAP, CRCP, CRCT1, CRELD1, CRTAC1, CTAGE15, CTF1, CYBRD1, CYRIA, CYSRT1, DARS2, DBF4, DDX20, DDX23, DENND2C, DGAT1, DHRS11, DHRS2, DICER1, DKK1, DLGAP1, DMRTC2, DNAH10, DNAJB5, DNASE1L1, DNMBP, DPP3, DRC1, DTX3, DYNLT2, ECPAS, EEF1AKMT1, EEF1AKMT3, EFHC2, EIF2A, ELF2, ENY2, ERGIC2, ERP27, EVA1C, EXOSC4, FAM131A, FAN1, FBXL14, FBXO47, FLRT3, FOXC2, FOXR2, FPGT, FRY, FSTL4, FTSJ3, GABRA3, GABRD, GAMT, GATA3, GATA6, GEMIN4, GGA3, GGCX, GGTLC1, GMIP, GORASP2, GPANK1, GPR78, GPSM3, GRM5, GSKIP, GTF2H4, GUCA2B, GUCY1B1, GUK1, H1-3, HES4, HLA-DMA, HLA-DOB, HLA-G, HMGCS1, HOATZ, HOXA3, HOXD8, HS3ST3B1, HSPA13, HSPB8, HSPBAP1, ICAM4, IDH3B, IDO1, IFT46, IGF2BP3, IGLON5, IL10, IL23A, IL36B, INS-IGF2, IRF2BP1, IRGM, ITPA, ITPRID2, KAT2B, KCMF1, KCNA4, KCNB2, KCND2, KCNRG, KIF25, KIRREL2, KLF1, KRT23, KRTAP1-3, KRTAP13-3, KRTAP2-3, KRTAP2-4, KRTAP4-6, KRTAP6-1, KXD1, L2HGDH, LAIR1, LARP4B, LAX1, LCN2, LDB2, LEMD2, LILRB2, LIM2, LITAF, LMNA, LOC100288966, LPCAT1, LRATD1, LRRC37A2, LTBR, LYPD1, MAP1LC3A, MAPDA, MAPK6, MARCHF3, MARK1, MDGA2, MED13L, MICOS10-NBL1, MIER1, MINDY1, MKNK2, MLLT3, MMP11, MMP13, MOCOS, MOGAT2, MOSPD3, MRPL35, MSR1, MTHFSD, MTIF3, NANOS3, NAXD, NBL1, NCOA4, NDNF, NDUFA7, NDUFAF7, NDUFB10, NDUFS7, NDUFV1, NEK10, NIT2, NME1-NME2, NODAL, NPEPL1, NPFFR1, NRXN3, NUP62CL, NXNL2, NYX, ODR4, OPRK1, OPTC, OR10J5, OR10R2, OR11H1, OR11H12, OR13D1, OR2B11, OR2M3, OR6C6, OR6X1, PANO1, PANX3, PAPSS2, PBRM1, PCDH1, PCDH9, PCDHA9, PCDHB9, PCDHGA11, PCDHGB1, PDCL3, PDE10A, PDE2A, PDIK1L, PEG3, PER2, PHEX, PHF11, PHYKPL, PIEZO1, PIP5K1C, PITX2, PKD1L1, PLA2G15, PLA2G6, PLEKHA6, PLEKHG1, PLSCR4, PNPT1, PNRC2, PPIL1, PPP1R12B, PPP1R13L, PPP1R42, PPP2R2D, PPP2R5E, PRAMEF10, PRAMEF19, PROSER3, PRR13, PSMA3, PSMD3, PTBP3, PTGIS, PTMS, PTP4A1, PTP4A3, PTPN23, PWWP3A, PYGL, PYGM, QRSL1, RAB21, RALGAPB, RBFA, RBFOX1, RBM18, RGS18, RGS22, RIMBP2, RNASEL, RNF7, RPL7, RPP14, RSAD2, RSBN1, RYR3, S100A16, SCPEP1, SCRN3, SEL1L2, SELENOK, SEMA7A, SEPTIN11, SERAC1, SETD7, SFN, SH3RF1, SIN3A, SLC12A3, SLC16A5, SLC17A5, SLC20A2, SLC23A3, SLC25A3, SLC35B2, SLC36A4, SLC4A5, SLC6A17, SLC9A2, SLFN11, SLFN14, SMAD3, SMARCA2, SMOC2, SMPD3, SND1, SNRPB, SNX14, SOAT1, SPAG6, SPECC1, SPRR2F, SPX, ST8SIA5, STON1, STX12, STX4, SUGCT, SUV39H1, SYF2, SYNPO2, SYT8, TAB1, TAF2, TARS2, TBX19, TCAF1, TCAP, TCF19, TIGD6, TIMCC, TMBIM4, TMEM184B, TMEM200A, TNKS2, TOM1, TOR2A, TP53TG5, TRDMT1, TRIM21, TRIM29, TRIM40, TRIM63, TROAP, TSPY1, TSPYL2, TTLL1, TTYH1, UBTD1, UCP2, UGT1A4, UGT3A1, UNG, UPF3A, URGCP, USP4, USP43, UTP11, VASH2, VASP, VAV3, VDR, VIP, VMA21, VN1R5, VPS18, VRTN, WDR87, WDR93, WNT10B, WWP2, XK, XKR3, XKR4, XPC, XRCC5, ZBTB24, ZBTB46, ZC3H7A, ZDHHC14, ZNF175, ZNF438, ZNF544, ZNF558, ZNF567, ZNF674, ZNF687, ZNF747, ZNF761, ZNF765-ZNF761, ZNF804A, ZNF843, ZNF85, ZNF865, ZNF883, ZSCAN32, ZUP1
Column: 41408_2023_863_MOESM4_ESM.pdf-624-BLNK
Caption: genome-wide CRISPR-Cas9-mediated knockout screens in haploid and diploid KBM7 cells (Fig. 4c, Supplementary Table **3**)  Supplementary Table 3

Genes (446): ABCA4, ACER2, ACKR4, ACOX2, ACSS3, ACVR1C, ADAM28, ADCK2, ADGRE1, ADIRF, AHCTF1, AHSP, ALG11, ALG5, ALG6, ALKAL2, ALS2, AMER3, AMN, ANKRD40, ANO9, APBB3, APOBEC3C, APOBEC3H, ARHGAP23, ARL9, ARMH3, ARPIN-AP3S2, ARR3, ASB5, ATF3, ATG2A, ATG4D, ATP13A5, ATP5MC1, ATP6AP2, ATP6V1G2, ATP8B3, ATXN3, B4GALT7, B4GAT1, BAALC, BABAM2, BAD, BBS1, BCKDHA, BCOR, BEND3, BMPER, BNIPL, BOP1, C11orf68, C18orf21, C19orf44, C1QL1, C1orf116, CA14, CALB1, CALCR, CALY, CARD14, CBL, CCL24, CCNJ, CCNL1, CCT5, CD160, CD2AP, CDX4, CENPO, CEP128, CEP19, CEP68, CEP78, CFAP126, CFB, CHAC1, CHD2, CHFR, CHMP7, CHRFAM7A, CHST4, CKM, CLEC16A, CLEC4E, CLK3, CLMB, CMTM7, CNIH4, CNNM1, CNPY3, COL4A6, COX10, COX8C, CPLX2, CPPED1, CREBBP, CRISPLD2, CRY1, CRYGS, CWC25, CYP2A13, DCBLD2, DDB2, DDX19B, DEFB124, DEFB4A, DELE1, DENND2A, DGKK, DHRSX, DIPK1C, DNAH17, DNM2, DNM3, DRC7, EFCAB6, EFTUD2, EIF1, EML5, ENTPD3, ENTPD4, ENTPD6, EPHB2, ERBB3, ETNK1, FAAP20, FAM117A, FAM120AOS, FAM133B, FAM156A, FAM156B, FAM20C, FAM25C, FAM25G, FAM76A, FARP2, FBXO16, FCRL5, FCRLA, FCRLB, FDFT1, FHL2, FMN2, FOXG1, FXR1, GABARAP, GABRA1, GAL, GAPVD1, GARIN2, GCM1, GDAP1, GFRA2, GIT1, GLB1L2, GLG1, GLRX5, GLYATL1, GLYATL3, GOLPH3L, GPAM, GPR12, GPR132, GPR137C, GPR31, GPR4, GPR68, GPS2, GRIN2D, GRK3, GZF1, H2AC6, H2BC17, HBM, HGH1, HNRNPDL, HOXC4, HSPA12A, HTR1B, HYI, IDH1, IFNA14, IGSF3, INAVA, ITK, JDP2, JPH1, KATNAL2, KCNJ15, KCTD19, KIF23, KLHDC2, KLRC4-KLRK1, KLRK1, KNG1, KRTAP10-7, KRTAP12-4, KRTAP8-1, KRTAP9-1, LAMTOR3, LCE1A, LCE1D, LCE1E, LCP1, LEKR1, LHFPL3, LILRA2, LIMS3, LIMS4, LOC100533997, LURAP1L, LYPD2, LYSMD2, MAGEB17, MALT1, MAP3K19, MAP3K5, MCEMP1, MDH1, MED12, MED16, MEFV, MEMO1, MEX3D, MLLT11, MNX1, MOCS1, MRPS9, MS4A15, MS4A2, MSMB, MSTN, MT1H, MTCL1, MTHFS, MTRFR, MYDGF, MYH7, NCALD, NDUFB9, NENF, NETO2, NFKBIL1, NHERF2, NLGN1, NME1, NME3, NOD2, NOXA1, NPRL2, NRN1, NTNG1, NUTM2G, NXF3, OGG1, OR10A4, OR10W1, OR1J2, OR2W1, OR51A7, OR51I1, OR51S1, OR52A5, OR52D1, OR6N2, OR7G2, OR8K5, OSM, P2RY11, PCDHA11, PDCD6IP, PGAP6, PIGK, PKHD1L1, PKNOX2, PLA2G1B, PLA2G3, PLEK, PLXDC2, PLXNB3, POLR2M, PON2, POU2F2, PPA2, PPM1B, PPM1E, PPP1R3F, PRF1, PRKAG1, PRKCG, PRKCI, PRKDC, PRKN, PRNP, PROM1, PRPF38B, PRR15L, PRRT2, PSMD8, PVRIG, QRICH2, QSER1, RAB11FIP4, RAB12, RAB18, RAD21L1, RAD51B, RALGPS2, RBPJL, RDM1, RFC2, RGS9, RHEBL1, RHOH, RHOU, RIF1, RIMBP3B, RIMBP3C, RNF34, ROBO3, RPL10A, RPS17, RPS6KA3, RPS6KA6, RRAGB, RUNDC1, RWDD1, S100A2, S1PR2, SACK1C, SACK1D, SBK3, SCAF11, SEMA3C, SETX, SFT2D2, SHC1, SIK3, SIT1, SIX2, SKOR2, SLC16A1, SLC17A8, SLC1A5, SLC22A31, SLC22A6, SLC25A10, SLC25A12, SLC27A5, SLC39A10, SLC39A4, SLC39A7, SLC66A3, SLIRP, SMAGP, SMARCA4, SMURF1, SNED1, SOST, SP4, SPAG5, SPANXD, SPATA31D3, SPATA31D4, SPRED3, SPRY2, SSBP2, SSC5D, SSH2, SSH3, STAG1, STX16, SUB1, SULT1A2, SULT4A1, SUPT20HL2, SUPT7L, SUSD2, SVOP, SYT3, TARS1, TBX15, TCEAL5, TCFL5, TCTN3, TEX261, THAP9, THOC6, TIMMDC1, TLR8, TLR9, TMED7-TICAM2, TMEM176A, TMEM181, TMEM268, TMEM8B, TPD52L2, TREX1, TRIM10, TRIM13, TRIM15, TRMT11, TRMT5, TSHR, TSPAN19, TTC24, TTI2, TUBA8, TYRO3, UBA3, UBE2Z, UEVLD, UNC93B1, URGCP-MRPS24, VSTM2L, WDHD1, WDR44, WWP1, XPO5, XRCC4, ZBP1, ZBTB44, ZBTB45, ZDHHC5, ZFP36L1, ZGRF1, ZNF133, ZNF182, ZNF248, ZNF264, ZNF286A, ZNF317, ZNF385A, ZNF513, ZNF546, ZNF613, ZNF638, ZNF668, ZNF729, ZNF749, ZNF770, ZNF773, ZNF804B, ZSWIM1, ZW10
Column: 41408_2023_863_MOESM4_ESM.pdf-625-SSRP1
Caption: genome-wide CRISPR-Cas9-mediated knockout screens in haploid and diploid KBM7 cells (Fig. 4c, Supplementary Table **3**)  Supplementary Table 3

Genes (436): ABHD10, ABHD14A-ACY1, ABLIM2, ACAD11, ADAM30, ADAT3, ADGRG1, ADM2, AHSG, ALX3, ANGPTL6, ANKRD18A, AOC1, AP1S1, AP2M1, AQP12A, ARHGAP21, ARHGAP35, ARHGAP8, ARHGEF5, ARID1B, ARID5A, ARL13A, ARMCX6, ASAH2, ATAD3C, ATF2, ATG9A, ATP5MC2, ATP5PB, AURKB, BABAM1, BAIAP2L2, BCL9L, BPIFB3, BRK1, C11orf58, C12orf75, C19orf18, C1QTNF9, C1QTNF9B, C1orf185, C3orf52, CAGE1, CALCA, CARD6, CCDC106, CCDC110, CCDC175, CCDC181, CCDC89, CCL19, CCL4, CD22, CD40LG, CD68, CD72, CD81, CDC42, CDH18, CDY2A, CDY2B, CEBPA, CEP43, CERS5, CFAP43, CFC1, CFC1B, CHST10, CKB, CLCNKA, CLDN2, CLDN9, CLEC14A, CLU, CLYBL, CMTM3, CNGB1, CNKSR2, CNRIP1, CNTN3, COA4, COLEC12, CPNE2, CPNE7, CRLS1, CROCC, CST11, CSTA, CTSA, CTSE, CUZD1, CYP4X1, DAOA, DBN1, DCAF12L2, DCC, DDIAS, DDIT3, DDIT4, DEFB125, DEGS2, DENND4A, DENND5B, DGAT2, DLK2, DNAAF1, DNAJA3, DNAJC6, DPPA4, DPYSL5, DRGX, E2F5, EEF1E1, EFHD2, EFNA2, ELF1, EPOR, ERLIN2, EVC, EXOSC1, FAM110D, FAM120A, FAM135A, FAM222A, FAM47E, FAM47E-STBD1, FANCL, FBH1, FBXO25, FCN1, FN3KRP, FOXD4, FOXR1, FSCN2, GAB3, GABBR1, GALNT12, GALNT14, GAR1, GAREM2, GCA, GCAT, GDF5, GDF9, GFI1B, GFRA4, GGH, GJA5, GJB5, GJD2, GLIPR2, GOLGA6L6, GPER1, GPRASP2, GPRASP3, GRAP, GREB1, GRIA4, GSX2, GTPBP3, H1-7, HAGH, HAVCR2, HDAC2, HIC2, HMGN4, HPDL, HRK, HSD17B1, HSD17B4, HSFX1, HSP90AB1, HTN1, HTR3B, HYAL2, IGFBP1, INSL6, IQGAP3, ISM2, ITGAL, ITPRID1, JAKMIP1, KCNG2, KCNK5, KGD4, KIF20A, KLHDC10, KLK8, KLRC2, KMT5C, KRT40, KRT86, KRTAP1-4, KRTAP10-11, KRTAP10-2, KRTAP22-2, KRTAP5-6, LARP1, LAS1L, LATS2, LAYN, LBR, LCN10, LEMD1, LGALS3, LIAT1, LRP3, LRRC4C, LRRC8A, LRRD1, LY75, LY75-CD302, LYG2, MAGEA1, MAGEA12, MAP1LC3B, MAPK14, MAPRE1, MARCKS, MMP17, MMRN2, MNT, MORC1, MRO, MS4A4A, MS4A6A, MT1B, MTRF1L, MYBPC3, MYOM2, MYOZ3, NADK2, NBPF4, NBPF6, NDUFA12, NFE2L1, NID2, NKX2-6, NLRC3, NMNAT2, NOTCH2, NPY4R, NR2E3, NT5DC3, ODAM, OR10A2, OR10A5, OR10G9, OR10H1, OR13C5, OR1L4, OR2M2, OR2T29, OR2T8, OR4C3, OR51F1, OR51G2, OR52N1, OR5H1, OR5H15, OR6B2, OSBPL9, OSGIN1, OSR1, OSR2, P2RY1, P2RY2, PAGE1, PAGE2, PAGE5, PAWR, PBX3, PCDHB12, PCDHB3, PCED1B, PCID2, PCSK4, PDE4B, PDE8A, PGM1, PHACTR1, PHKA2, PHLDB2, PHYHIP, PIAS4, PIGX, PLAGL1, PLET1, PLIN4, PLLP, PLN, PLS3, PNPLA3, POM121, POU1F1, PPOX, PPP1R2, PRB1, PRDM5, PRG2, PRRG2, PRSS16, PRSS27, PSME4, PTPRM, PXN, PZP, QTRT1, RAB17, RAB28, RAD51AP2, RAET1L, RBAK, RBBP5, RBM17, RBM24, RBM27, RBM5, RBM6, RD3L, REP15, RFXAP, RGS21, RHPN2, RIMBP3, RMP64, RNF130, RNF180, RNF31, RNLS, RPGRIP1, RRAGC, RSPO1, RTL6, SAA2, SAP30L, SARNP, SATL1, SBNO1, SCARA3, SCGB2B2, SCRN2, SDR39U1, SETDB2, SGTB, SH2D4B, SLC10A7, SLC16A3, SLC24A5, SLC30A7, SLC35C1, SLC51A, SLC5A3, SLC6A15, SLCO1A2, SMAD4, SMCO2, SMG6, SNRPD2, SNUPN, SPACDR, SPAG11A, SPAG11B, SPANXC, SPATA31A5, SPEG, SPZ1, SRGAP2, SRPRB, ST14, ST3GAL6, STAT5A, STAU1, STEAP1B, STK3, SUCNR1, SULF1, SYNJ1, SYT12, TBCEL-TECTA, TECPR1, TEKTIP1, TEX14, TEX50, TGIF2-RAB5IF, TICAM2, TLR5, TMEM107, TMEM139, TMEM14B, TMEM177, TMTC4, TNFRSF13C, TOB1, TOPAZ1, TRAF3IP2, TRAPPC2, TRAPPC9, TREM1, TRIM49D1, TRIM49D2, TRIM55, TRIM64, TSBP1, TTC3, UBASH3A, UROC1, USHBP1, USP2, USP44, UXS1, VPS4B, VWC2L, WBP2NL, WDR36, WDR55, XCL1, XKR7, XPNPEP1, ZBTB22, ZBTB41, ZG16, ZGPAT, ZHX1-C8orf76, ZKSCAN5, ZMYM6, ZNF250, ZNF449, ZNF592, ZNF684, ZNF71, ZNF763, ZNF783, ZNF850, ZYG11A
Column: 41408_2023_863_MOESM4_ESM.pdf-626-RSU1
Caption: genome-wide CRISPR-Cas9-mediated knockout screens in haploid and diploid KBM7 cells (Fig. 4c, Supplementary Table **3**)  Supplementary Table 3

Genes (33): A1CF, A2M, A2ML1, A4GALT, A4GNT, AAAS, AACS, AADAC, AADACL2, AADACL3, AADACL4, AADAT, AAGAB, AAK1, AAMDC, AAMP, AANAT, AAR2, AARD, AARS1, AARS2, AARSD1, AASDH, AASDHPPT, AASS, AATF, ABAT, ABCA1, ABCA10, ABCA12, LMTK1, PRXL2C, PVALEF
Column: 41408_2023_863_MOESM2_ESM.pdf-0-A1BG
Caption: ~2-fold increase in global transcript abundance in diploid cells (Fig. 2a, b, Supplementary Figure **1**)  Supplementary Table 1

Genes (38): ABCA3, ABCA4, ABCA5, ABCA6, ABCA7, ABCA8, ABCA9, ABCB1, ABCB10, ABCB11, ABCB4, ABCB5, ABCB6, ABCB7, ABCB8, ABCB9, ABCC1, ABCC10, ABCC11, ABCC12, ABCC2, ABCC3, ABCC4, ABCC5, ABCC6, ABCC8, ABCC9, ABCD1, ABCD2, ABCD3, ABCD4, ABCE1, ABCF1, ABCF2, ABCF3, ABCG1, ABCG2, ABCG4
Column: 41408_2023_863_MOESM2_ESM.pdf-1-ABCA2
Caption: ~2-fold increase in global transcript abundance in diploid cells (Fig. 2a, b, Supplementary Figure **1**)  Supplementary Table 1

Genes (41): ABCG8, ABHD1, ABHD10, ABHD11, ABHD12, ABHD12B, ABHD13, ABHD14A, ABHD14A-ACY1, ABHD14B, ABHD15, ABHD16A, ABHD16B, ABHD2, ABHD3, ABHD4, ABHD5, ABHD6, ABHD8, ABI1, ABI2, ABI3, ABI3BP, ABL1, ABL2, ABLIM1, ABLIM2, ABLIM3, ABO, ABR, ABRA, ABRACL, ABT1, ABTB1, ABTB2, ACAA1, ACAA2, ACACA, ACACB, ACAD10, ACAD11
Column: 41408_2023_863_MOESM2_ESM.pdf-2-ABCG5
Caption: ~2-fold increase in global transcript abundance in diploid cells (Fig. 2a, b, Supplementary Figure **1**)  Supplementary Table 1

Genes (37): ACADM, ACADS, ACADSB, ACADVL, ACAN, ACAP1, ACAP2, ACAP3, ACAT1, ACAT2, ACBD3, ACBD4, ACBD5, ACBD6, ACBD7, ACCS, ACCSL, ACD, ACE, ACE2, ACER1, ACER2, ACER3, ACHE, ACIN1, ACLY, ACMSD, ACO1, ACO2, ACOT1, ACOT11, ACOT12, ACOT13, ACOT2, ACOT4, ACOT6, SDHAF3
Column: 41408_2023_863_MOESM2_ESM.pdf-3-ACADL
Caption: ~2-fold increase in global transcript abundance in diploid cells (Fig. 2a, b, Supplementary Figure **1**)  Supplementary Table 1

Genes (40): ACOX3, ACOXL, ACP1, ACP2, ACP3, ACP4, ACP5, ACP6, ACR, ACRBP, ACRV1, ACSBG1, ACSBG2, ACSF2, ACSF3, ACSL1, ACSL3, ACSL4, ACSL5, ACSL6, ACSM1, ACSM2A, ACSM2B, ACSM3, ACSM4, ACSM5, ACSS1, ACSS2, ACSS3, ACTA1, ACTA2, ACTB, ACTBL2, ACTC1, ACTG1, ACTG2, ACTL10, ACTL6A, GCNA, PXYLP1
Column: 41408_2023_863_MOESM2_ESM.pdf-5-ACOX2
Caption: ~2-fold increase in global transcript abundance in diploid cells (Fig. 2a, b, Supplementary Figure **1**)  Supplementary Table 1

Genes (38): ACTL7A, ACTL7B, ACTL8, ACTL9, ACTN1, ACTN2, ACTN3, ACTN4, ACTR10, ACTR1A, ACTR1B, ACTR2, ACTR3, ACTR3B, ACTR3C, ACTR5, ACTR6, ACTR8, ACTRT1, ACTRT2, ACTRT3, ACVR1, ACVR1B, ACVR1C, ACVR2A, ACVR2B, ACVRL1, ACY1, ACY3, ACYP1, ACYP2, ADA, ADAD1, ADAD2, ADAM10, ADAM11, ADAM12, MAPDA
Column: 41408_2023_863_MOESM2_ESM.pdf-6-ACTL6B
Caption: ~2-fold increase in global transcript abundance in diploid cells (Fig. 2a, b, Supplementary Figure **1**)  Supplementary Table 1

Genes (34): ADAM19, ADAM2, ADAM20, ADAM21, ADAM22, ADAM23, ADAM28, ADAM29, ADAM30, ADAM32, ADAM33, ADAM7, ADAM8, ADAM9, ADAMDEC1, ADAMTS1, ADAMTS10, ADAMTS12, ADAMTS13, ADAMTS14, ADAMTS15, ADAMTS16, ADAMTS17, ADAMTS18, ADAMTS19, ADAMTS2, ADAMTS20, ADAMTS3, ADAMTS4, ADAMTS5, ADAMTS6, ADAMTS7, ADAMTS8, ADAMTS9
Column: 41408_2023_863_MOESM2_ESM.pdf-7-ADAM18
Caption: ~2-fold increase in global transcript abundance in diploid cells (Fig. 2a, b, Supplementary Figure **1**)  Supplementary Table 1

Genes (37): ADAMTSL1, ADAMTSL2, ADAMTSL3, ADAMTSL4, ADAMTSL5, ADAP1, ADAP2, ADAR, ADARB1, ADARB2, ADAT1, ADAT2, ADAT3, ADCK1, ADCK2, ADCK5, ADCY1, ADCY10, ADCY2, ADCY3, ADCY4, ADCY5, ADCY6, ADCY7, ADCY8, ADCY9, ADCYAP1, ADCYAP1R1, ADD1, ADD2, ADD3, ADGB, ADH1A, ADH1B, ADH1C, COQ8A, COQ8B
Column: 41408_2023_863_MOESM2_ESM.pdf-8-ADAMTS9-AS2
Caption: ~2-fold increase in global transcript abundance in diploid cells (Fig. 2a, b, Supplementary Figure **1**)  Supplementary Table 1

Genes (39): ADH7, ADHFE1, ADI1, ADIG, ADIPOQ, ADIPOR1, ADIPOR2, ADIRF, ADK, ADM, ADM2, ADM5, ADNP, ADNP2, ADO, ADORA1, ADORA2A, ADORA2B, ADORA3, ADPGK, ADPRH, ADPRHL1, ADPRM, ADPRS, ADRA1A, ADRA1B, ADRA1D, ADRA2A, ADRA2B, ADRA2C, ADRB1, ADRB2, ADRB3, ADRM1, ADSL, ADSS1, ADSS2, GRK2, GRK3
Column: 41408_2023_863_MOESM2_ESM.pdf-9-ADH6
Caption: ~2-fold increase in global transcript abundance in diploid cells (Fig. 2a, b, Supplementary Figure **1**)  Supplementary Table 1

Genes (37): AEBP1, AEBP2, AEN, AFAP1, AFAP1L1, AFAP1L2, AFF1, AFF2, AFF3, AFF4, AFG3L2, AFM, AFMID, AFP, AFTPH, AGA, AGAP1, AGAP2, AGAP3, AGAP4, AGAP5, AGAP6, AGAP9, AGBL1, AGBL2, AGBL3, AGBL4, AGBL5, AGER, AGFG1, AGFG2, AGGF1, AGK, AGL, AGMAT, AGMO, TLE5
Column: 41408_2023_863_MOESM2_ESM.pdf-10-ADTRP
Caption: ~2-fold increase in global transcript abundance in diploid cells (Fig. 2a, b, Supplementary Figure **1**)  Supplementary Table 1

Genes (37): AGO2, AGO3, AGO4, AGPAT1, AGPAT2, AGPAT3, AGPAT4, AGPAT5, AGPS, AGR2, AGR3, AGRN, AGRP, AGT, AGTPBP1, AGTR1, AGTR2, AGTRAP, AGXT, AGXT2, AHCTF1, AHCY, AHCYL1, AHCYL2, AHDC1, AHI1, AHNAK, AHNAK2, AHR, AHRR, AHSA1, AHSG, AHSP, ETNPPL, GPAT4, HYKK, PHYKPL
Column: 41408_2023_863_MOESM2_ESM.pdf-11-AGO1
Caption: ~2-fold increase in global transcript abundance in diploid cells (Fig. 2a, b, Supplementary Figure **1**)  Supplementary Table 1

Genes (40): AIDA, AIF1, AIF1L, AIFM1, AIFM2, AIFM3, AIG1, AIM2, AIMP1, AIMP2, AIP, AIPL1, AIRE, AJAP1, AJUBA, AK1, AK2, AK3, AK4, AK5, AK7, AK8, AK9, AKAP1, AKAP10, AKAP11, AKAP12, AKAP13, AKAP14, AKAP17A, AKAP3, AKAP4, AKAP5, AKAP6, AKAP7, AKAP8, AKAP8L, AKAP9, CRYBG2, PALM2AKAP2
Column: 41408_2023_863_MOESM2_ESM.pdf-12-AICDA
Caption: ~2-fold increase in global transcript abundance in diploid cells (Fig. 2a, b, Supplementary Figure **1**)  Supplementary Table 1

Genes (38): AKIRIN1, AKIRIN2, AKNA, AKNAD1, AKR1A1, AKR1B1, AKR1B10, AKR1B15, AKR1C1, AKR1C2, AKR1C3, AKR1C4, AKR1C8, AKR1D1, AKR1E2, AKR7A2, AKR7A3, AKR7L, AKT1, AKT1S1, AKT2, AKT3, AKTIP, ALAD, ALAS1, ALAS2, ALB, ALCAM, ALDH16A1, ALDH18A1, ALDH1A1, ALDH1A2, ALDH1A3, ALDH1B1, ALDH1L1, ALDH1L2, ALDH2, ALDH3A1
Column: 41408_2023_863_MOESM2_ESM.pdf-13-AKIP1
Caption: ~2-fold increase in global transcript abundance in diploid cells (Fig. 2a, b, Supplementary Figure **1**)  Supplementary Table 1

Genes (38): ALDH3B1, ALDH3B2, ALDH4A1, ALDH5A1, ALDH6A1, ALDH7A1, ALDH8A1, ALDH9A1, ALDOA, ALDOB, ALDOC, ALG1, ALG10, ALG10B, ALG11, ALG12, ALG13, ALG14, ALG1L2, ALG2, ALG3, ALG5, ALG6, ALG8, ALG9, ALK, ALKBH1, ALKBH2, ALKBH3, ALKBH4, ALKBH5, ALKBH6, ALKBH7, ALKBH8, ALLC, ALMS1, ALOX12, ALOX12B
Column: 41408_2023_863_MOESM2_ESM.pdf-14-ALDH3A2
Caption: ~2-fold increase in global transcript abundance in diploid cells (Fig. 2a, b, Supplementary Figure **1**)  Supplementary Table 1

Genes (41): ALOX15B, ALOX5, ALOX5AP, ALOXE3, ALPG, ALPI, ALPK1, ALPK2, ALPK3, ALPL, ALPP, ALS2, ALS2CL, ALX1, ALX3, ALX4, ALYREF, AMACR, AMBN, AMBP, AMBRA1, AMD1, AMDHD1, AMDHD2, AMELX, AMELY, AMER1, AMER2, AMER3, AMFR, AMH, AMHR2, AMIGO1, AMIGO2, AMIGO3, AMMECR1, AMMECR1L, CARF, CATSPERT, FLACC1, JAML
Column: 41408_2023_863_MOESM2_ESM.pdf-15-ALOX15
Caption: ~2-fold increase in global transcript abundance in diploid cells (Fig. 2a, b, Supplementary Figure **1**)  Supplementary Table 1

Genes (40): AMN1, AMOT, AMOTL1, AMOTL2, AMPD1, AMPD2, AMPD3, AMPH, AMT, AMTN, AMY1A, AMY1B, AMY1C, AMY2A, AMY2B, AMZ1, AMZ2, ANAPC1, ANAPC10, ANAPC11, ANAPC13, ANAPC15, ANAPC16, ANAPC2, ANAPC4, ANAPC5, ANAPC7, ANG, ANGEL1, ANGEL2, ANGPT1, ANGPT2, ANGPT4, ANGPTL1, ANGPTL2, ANGPTL3, ANGPTL4, ANGPTL5, ANGPTL6, ANGPTL7
Column: 41408_2023_863_MOESM2_ESM.pdf-16-AMN
Caption: ~2-fold increase in global transcript abundance in diploid cells (Fig. 2a, b, Supplementary Figure **1**)  Supplementary Table 1

Genes (33): ANK1, ANK2, ANK3, ANKAR, ANKDD1A, ANKDD1B, ANKEF1, ANKFN1, ANKFY1, ANKH, ANKHD1, ANKHD1-EIF4EBP3, ANKIB1, ANKK1, ANKLE1, ANKLE2, ANKMY1, ANKMY2, ANKRA2, ANKRD1, ANKRD10, ANKRD11, ANKRD12, ANKRD13A, ANKRD13B, ANKRD13C, ANKRD13D, ANKRD16, ANKRD17, ANKRD18A, ANKRD18B, ANKRD2, ANKRD20A1
Column: 41408_2023_863_MOESM2_ESM.pdf-17-ANHX
Caption: ~2-fold increase in global transcript abundance in diploid cells (Fig. 2a, b, Supplementary Figure **1**)  Supplementary Table 1

Genes (35): ANKRD22, ANKRD23, ANKRD24, ANKRD26, ANKRD27, ANKRD28, ANKRD29, ANKRD30A, ANKRD30B, ANKRD30BL, ANKRD31, ANKRD33, ANKRD33B, ANKRD34A, ANKRD34B, ANKRD34C, ANKRD35, ANKRD36, ANKRD36B, ANKRD37, ANKRD39, ANKRD40, ANKRD42, ANKRD44, ANKRD45, ANKRD46, ANKRD49, ANKRD50, ANKRD52, ANKRD53, ANKRD54, ANKRD55, ANKRD6, ANKRD61, SLF1
Column: 41408_2023_863_MOESM2_ESM.pdf-18-ANKRD20A8P
Caption: ~2-fold increase in global transcript abundance in diploid cells (Fig. 2a, b, Supplementary Figure **1**)  Supplementary Table 1

Genes (36): ANXA4, ANXA5, ANXA6, ANXA7, ANXA8, ANXA8L1, ANXA9, AOAH, AOC2, AOC3, AOX1, AP1AR, AP1B1, AP1G1, AP1G2, AP1M1, AP1M2, AP1S1, AP1S2, AP1S3, AP2A1, AP2A2, AP2B1, AP2M1, AP2S1, AP3B1, AP3B2, AP3D1, AP3M1, AP3M2, AP3S1, AP3S2, AP4B1, AP4E1, AP4M1, AP4S1
Column: 41408_2023_863_MOESM2_ESM.pdf-20-ANXA3
Caption: ~2-fold increase in global transcript abundance in diploid cells (Fig. 2a, b, Supplementary Figure **1**)  Supplementary Table 1

Genes (40): AP5M1, AP5S1, AP5Z1, APAF1, APBA1, APBA2, APBA3, APBB1, APBB1IP, APBB2, APBB3, APC, APC2, APCDD1, APCDD1L, APCS, APEH, APEX1, APEX2, APH1A, APH1B, API5, APIP, APLF, APLN, APLNR, APLP1, APLP2, APMAP, APOA1, APOA2, APOA4, APOA5, APOB, APOBEC1, APOBEC2, APOBEC3A, APOBEC3A_B, CENPS-CORT, NAXE
Column: 41408_2023_863_MOESM2_ESM.pdf-21-AP5B1
Caption: ~2-fold increase in global transcript abundance in diploid cells (Fig. 2a, b, Supplementary Figure **1**)  Supplementary Table 1

Genes (40): APOBEC3C, APOBEC3D, APOBEC3F, APOBEC3G, APOBEC3H, APOBEC4, APOBR, APOC1, APOC2, APOC3, APOC4, APOD, APOE, APOF, APOH, APOL1, APOL2, APOL3, APOL4, APOL5, APOL6, APOLD1, APOM, APOO, APOOL, APP, APPBP2, APPL1, APPL2, APRT, APTX, AQP1, AQP10, AQP11, AQP12A, AQP12B, AQP2, AQP3, AQP4, COA8
Column: 41408_2023_863_MOESM2_ESM.pdf-22-APOBEC3B
Caption: ~2-fold increase in global transcript abundance in diploid cells (Fig. 2a, b, Supplementary Figure **1**)  Supplementary Table 1

Genes (38): AQP6, AQP7, AQP8, AQP9, AQR, AR, ARAF, ARAP1, ARAP2, ARAP3, ARC, ARCN1, AREG, ARF1, ARF3, ARF4, ARF5, ARF6, ARFGAP1, ARFGAP2, ARFGAP3, ARFGEF1, ARFGEF2, ARFIP1, ARFIP2, ARFRP1, ARG1, ARG2, ARGFX, ARGLU1, ARHGAP1, ARHGAP10, ARHGAP11A, ARHGAP11B, ARHGAP12, ARHGAP15, ARHGAP17, LVRN
Column: 41408_2023_863_MOESM2_ESM.pdf-23-AQP5
Caption: ~2-fold increase in global transcript abundance in diploid cells (Fig. 2a, b, Supplementary Figure **1**)  Supplementary Table 1

Paper: PMC10247733 (part 7 of 15)
